Paper: PMC13633273
Source: Rummagene, which extracts columns of genes from supplementary tables. Genes are given as human symbols even where the study used another organism, and not in the table's order.

Column: 12276_2026_1818_MOESM3_ESM.xlsx-Sup_Table_5-Supplementary_Table_5_Differentially_expressed_genes_between_shControl_shNatD_and_shNatD_NatD-WT_group
Genes (389): ABCA1, ABCA3, ABCG2, ACP3, ADAM12, ADAMTS4, ADAMTS5, ADAMTS6, ADAMTS7, ADGRG1, ADRB2, AFF3, AHNAK, AHNAK2, AK5, AKAP6, ALDH3B1, ALPK2, ALS2CL, AMPD3, AMTN, ANGPTL1, ANK1, ANO3, AOX1, APLN, ARHGAP22, ARHGDIB, ARL14, ARL4C, ARSG, ASB2, ATP10D, ATP2B4, ATP2C2, ATP8B1, B3GALT5, BASP1, BDKRB2, BEX1, BGN, BHLHE41, BMF, BMPER, BNC2, BRINP2, BTBD16, C14orf132, C1QTNF3, C2CD2, C3, C6orf141, C7, CA9, CABLES1, CALB2, CAMK2N1, CAPS, CAV2, CCDC69, CCN5, CDHR3, CDS1, CFAP73, CITED4, CLIC2, CLSTN2, CLU, CNIH3, CNN2, COL1A1, COL4A5, COL4A6, COL5A1, COL5A2, COLEC12, CORO2B, CPA4, CPNE7, CRABP2, CRACR2B, CREB3L1, CRHBP, CRISPLD2, CSMD2, CSNK2B, CSRP2, CTAG2, CYP1A1, CYP2S1, CYS1, CYTH4, DACT1, DBNDD1, DCBLD1, DCN, DENND2A, DHRS11, DHRS2, DIO2, DNAH1, DNAH5, DNER, DOC2A, DOCK10, DOCK2, DOCK3, DPF3, DRD2, DSE, DTNA, DTX4, DYSF, EBF3, EDIL3, EDN1, EGFR, EIF4E3, ELFN2, EML1, ENPP5, EPAS1, EPHA5, EPHB2, ERAP2, EREG, ESM1, ETS2, EVI2A, F2R, F2RL1, F2RL2, F3, FABP7, FAM149A, FAM167A, FAM180A, FAP, FBLN1, FERMT1, FGF5, FGFR4, FILIP1L, FOSB, FOXA3, FOXF1, FOXL1, FSTL5, FXYD3, GABRE, GALNT12, GAS6, GJA5, GJB3, GLIPR1, GLIS1, GPNMB, GPR37, GPR39, GPR78, GPR85, GPRASP1, GPRASP2, GPT, GRIA2, GRIN2A, H1-2, H2BC12, H2BC15, H2BC21, HAS3, HCN2, HECW1, HERC4, HEY2, HHAT, HHIPL2, HLA-B, HMOX1, HOXA6, ID1, ID3, IFI27L1, IGDCC4, IGFN1, IL15RA, IL17RD, IL1B, IL31RA, IL33, IL33R, IL7R, ILDR2, INPP5J, INSYN2B, IRF5, IRS1, ITGA11, ITGA2, ITGAX, ITIH5, KATNAL1, KCNH1, KCNJ2, KCNK5, KIAA0040, KIAA1671, KIF26B, KLHL4, KMO, L1CAM, LAD1, LAGE3, LAMA1, LAMA5, LAMC2, LBH, LCN2, LHX6, LIMK1, LIPG, LIPH, LPAR2, LRRC17, LRRC7, LRRTM4, LSMEM2, MAG, MAGEB2, MAP2, MAP6, MATN2, MED30, MEGF6, MICAL2, MME, MMP9, MN1, MOAP1, MOXD1, MREG, MSX2, MUC3A, MUC5AC, MXD1, MYLK, MYO5B, MYO7B, MYPN, NAA40, NCEH1, NCKAP5, NDP, NEK10, NELFCD, NEXN, NGFR, NID2, NOTUM, NPR3, NPTXR, NR5A2, NRTN, NTN4, NXPH3, NXPH4, OLFML2A, OLFML2B, OTULINL, P2RX6, PABPC4L, PADI3, PALM2AKAP2, PAPPA2, PAQR5, PCDHGA9, PDCD1LG2, PDE5A, PDGFB, PEAR1, PGM2L1, PIK3IP1, PKD1L2, PLB1, PLCB2, PLCXD2, PLCXD3, PLEKHA6, PLEKHG4, PLXNA2, POPDC1, PPARGC1B, PRDM1, PROM2, PSG4, PTGER4, PTGFR, PTPRB, PTPRN, PTPRR, QRICH2, RAB27B, RAB3B, RASAL1, RASD2, RASGRP3, RASSF2, RBM24, RGS3, RIMS3, RNF224, ROS1, RPS10-NUDT3, RSAD2, RTN4R, S100A1, S100Z, SAMD14, SCG5, SCRG1, SDC1, SECTM1, SEL1L3, SEMA7A, SEPTIN3, SEPTIN6, SERPINA3, SERPINB7, SERPINE1, SH3RF2, SHROOM3, SKIDA1, SLC16A2, SLC16A6, SLC25A34, SLC29A4, SLC34A3, SLIT2, SNCG, SOX9, SPOCD1, SPTLC3, SSPN, STC1, STC2, STEAP3, SULF2, SUMO3, SYNGR3, SYT15, SYT15B, TAS1R1, TBC1D3L, TCN1, TF, TFPI, TGFBR2, TINCR, TLR5, TM4SF18, TMEM160, TMEM255A, TMEM255B, TMEM59L, TNFRSF19, TOB1, TP53I11, TRABD2A, TRAPPC5, TRHDE, TRPV2, TSPAN10, TUBA4A, TUBB1, VEGFC, VIT, VNN1, WDR97, WNK4, WNT5B, XAF1, XAGE3, ZMAT1, ZNF267, ZNF385D, ZNF469, ZNF488, ZNF681, ZNF703

Column: 12276_2026_1818_MOESM3_ESM.xlsx-Sup_Table_5-Unnamed_1
Genes (390): ABCA1, ABCA3, ABCG2, ACP3, ADAM12, ADAMTS4, ADAMTS5, ADAMTS6, ADAMTS7, ADGRG1, ADRB2, AFF3, AHNAK, AHNAK2, AK5, AKAP6, ALDH3B1, ALPK2, ALS2CL, AMPD3, AMTN, ANGPTL1, ANK1, ANO3, AOX1, APLN, ARHGAP22, ARHGDIB, ARL14, ARL4C, ARSG, ASB2, ATP10D, ATP2B4, ATP2C2, ATP8B1, B3GALT5, BASP1, BDKRB2, BEX1, BGN, BHLHE41, BMF, BMPER, BNC2, BRINP2, BTBD16, C14orf132, C1QTNF3, C2CD2, C3, C6orf141, C7, CA9, CABLES1, CALB2, CAMK2N1, CAPS, CAV2, CCDC69, CCN5, CDHR3, CDS1, CFAP73, CITED4, CLIC2, CLSTN2, CLU, CNIH3, CNN2, COL1A1, COL4A5, COL4A6, COL5A1, COL5A2, COLEC12, CORO2B, CPA4, CPNE7, CRABP2, CRACR2B, CREB3L1, CRHBP, CRISPLD2, CSMD2, CSNK2B, CSRP2, CTAG2, CYP1A1, CYP2S1, CYS1, CYTH4, DACT1, DBNDD1, DCBLD1, DCN, DENND2A, DHRS11, DHRS2, DIO2, DNAH1, DNAH5, DNER, DOC2A, DOCK10, DOCK2, DOCK3, DPF3, DRD2, DSE, DTNA, DTX4, DYSF, EBF3, EDIL3, EDN1, EGFR, EIF4E3, ELFN2, EML1, ENPP5, EPAS1, EPHA5, EPHB2, ERAP2, EREG, ESM1, ETS2, EVI2A, F2R, F2RL1, F2RL2, F3, FABP7, FAM149A, FAM167A, FAM180A, FAP, FBLN1, FERMT1, FGF5, FGFR4, FILIP1L, FOSB, FOXA3, FOXF1, FOXL1, FSTL5, FXYD3, GABRE, GALNT12, GAS6, GJA5, GJB3, GLIPR1, GLIS1, GPNMB, GPR37, GPR39, GPR78, GPR85, GPRASP1, GPRASP2, GPT, GRIA2, GRIN2A, H1-2, H2BC12, H2BC15, H2BC21, HAS3, HCN2, HECW1, HERC4, HEY2, HHAT, HHIPL2, HLA-B, HMOX1, HOXA6, ID1, ID3, IFI27L1, IGDCC4, IGFN1, IL15RA, IL17RD, IL1B, IL31RA, IL33, IL33R, IL7R, ILDR2, INPP5J, INSYN2B, IRF5, IRS1, ITGA11, ITGA2, ITGAX, ITIH5, KATNAL1, KCNH1, KCNJ2, KCNK5, KIAA0040, KIAA1671, KIF26B, KLHL4, KMO, L1CAM, LAD1, LAGE3, LAMA1, LAMA5, LAMC2, LBH, LCN2, LHX6, LIMK1, LIPG, LIPH, LPAR2, LRRC17, LRRC7, LRRTM4, LSMEM2, MAG, MAGEB2, MAP2, MAP6, MATN2, MED30, MEGF6, MICAL2, MME, MMP9, MN1, MOAP1, MOXD1, MREG, MSX2, MUC3A, MUC5AC, MXD1, MYLK, MYO5B, MYO7B, MYPN, NAA40, NCEH1, NCKAP5, NDP, NEK10, NELFCD, NEXN, NGFR, NID2, NOTUM, NPR3, NPTXR, NR5A2, NRTN, NTN4, NXPH3, NXPH4, OLFML2A, OLFML2B, OTULINL, P2RX6, PABPC4L, PADI3, PAK6, PALM2AKAP2, PAPPA2, PAQR5, PCDHGA9, PDCD1LG2, PDE5A, PDGFB, PEAR1, PGM2L1, PIK3IP1, PKD1L2, PLB1, PLCB2, PLCXD2, PLCXD3, PLEKHA6, PLEKHG4, PLXNA2, POPDC1, PPARGC1B, PRDM1, PROM2, PSG4, PTGER4, PTGFR, PTPRB, PTPRN, PTPRR, QRICH2, RAB27B, RAB3B, RASAL1, RASD2, RASGRP3, RASSF2, RBM24, RGS3, RIMS3, RNF224, ROS1, RPS10-NUDT3, RSAD2, RTN4R, S100A1, S100Z, SAMD14, SCG5, SCRG1, SDC1, SECTM1, SEL1L3, SEMA7A, SEPTIN3, SEPTIN6, SERPINA3, SERPINB7, SERPINE1, SH3RF2, SHROOM3, SKIDA1, SLC16A2, SLC16A6, SLC25A34, SLC29A4, SLC34A3, SLIT2, SNCG, SOX9, SPOCD1, SPTLC3, SSPN, STC1, STC2, STEAP3, SULF2, SUMO3, SYNGR3, SYT15, SYT15B, TAS1R1, TBC1D3L, TCN1, TF, TFPI, TGFBR2, TINCR, TLR5, TM4SF18, TMEM160, TMEM255A, TMEM255B, TMEM59L, TNFRSF19, TOB1, TP53I11, TRABD2A, TRAPPC5, TRHDE, TRPV2, TSPAN10, TUBA4A, TUBB1, VEGFC, VIT, VNN1, WDR97, WNK4, WNT5B, XAF1, XAGE3, ZMAT1, ZNF267, ZNF385D, ZNF469, ZNF488, ZNF681, ZNF703
